Paper: PMC8261504 (part 34 of 183)
Source: Rummagene, which extracts columns of genes from supplementary tables. Genes are given as human symbols even where the study used another organism, and not in the table's order.

Column: ADVS-8-2101458-s013.xlsx-S_Table_8_3_GSE21032-Unnamed_54
Caption: Supporting Table 8.3  Click here for additional data file
Genes (1589): A2M, AAR2, ABCA1, ABCA12, ABCA3, ABCA4, ABCA5, ABCB1, ABCC5, ABCD4, ABCF2, ABCG1, ABHD14A, ABHD15, ABHD2, ABHD3, ABL1, ABLIM3, ABR, ABTB2, ACAA1, ACAA2, ACKR3, ACOT13, ACOT4, ACOX1, ACSL1, ACSL4, ACSM3, ACSS3, ACTG1, ACTN2, ACTR3, ACVR2A, ACY1, ADAM17, ADAMTS15, ADAMTS3, ADAMTSL4, ADCY3, ADGRF5, ADGRG6, ADH1B, ADH6, ADIRF, ADK, ADM, ADO, ADRA2B, AGAP1, AGFG1, AGPAT2, AGT, AHR, AIF1, AIG1, AIM2, AK7, AKAP10, AKAP12, AKAP9, AKR7A2, AKT2, AKTIP, ALAD, ALDH1A1, ALDH1L1, ALDH3A2, ALDH9A1, ALDOA, ALDOC, ALG3, ALMS1, AMD1, ANGEL2, ANKFY1, ANKLE2, ANLN, ANP32B, ANXA11, ANXA2, ANXA4, AP1S3, AP2B1, AP3B1, AP3D1, AP4S1, APBB1IP, APBB2, APC, APH1A, APOBEC3B, APOE, APPBP2, APTX, AQP3, ARAF, AREG, ARF6, ARFGAP3, ARFRP1, ARHGAP17, ARHGAP19, ARHGAP35, ARHGAP9, ARHGDIA, ARHGEF18, ARHGEF3, ARHGEF40, ARL6IP5, ARPC1B, ARX, ASAH2, ASCL1, ASF1B, ASGR1, ASNS, ASS1, ATAD2B, ATF1, ATF3, ATF4, ATP11B, ATP13A2, ATP1A2, ATP2A1, ATP2A2, ATP2B4, ATP4B, ATP5F1C, ATP5MF, ATP5MG, ATP6V0E1, ATP6V0E2, ATP6V1D, ATP8A1, ATP8B1, ATXN10, AVIL, AVP, AVPR2, AXL, B2M, BAD, BAG1, BAMBI, BBX, BCKDHA, BCL2A1, BCL6, BDKRB2, BGN, BHLHE40, BICD2, BICDL1, BIRC2, BLVRA, BMP1, BMP4, BMPR1A, BMPR1B, BNIP3, BNIPL, BRCA2, BRF1, BRIX1, BSPRY, BTBD10, BTBD8, BTG1, BUB1, C11orf58, C1S, C4orf46, CA1, CA12, CACNA1I, CALHM5, CALM1, CAMK2A, CAMK2G, CAMKK2, CAMSAP3, CAND2, CAP2, CAPN3, CAPN6, CASP8, CAV1, CAVIN1, CBLB, CBR1, CBX1, CCDC148, CCDC85B, CCDC85C, CCL18, CCL22, CCL23, CCL25, CCL3, CCM2L, CCN5, CCNB1, CCND1, CCND3, CCNF, CCPG1, CCR5, CCT2, CD1D, CD2, CD276, CD5, CD55, CD58, CD59, CD68, CD79A, CD82, CD8A, CD9, CD99, CDC14B, CDC20, CDC23, CDC42, CDC50A, CDC6, CDCA5, CDCA7, CDCA7L, CDH1, CDK1, CDK14, CDK16, CDK18, CDK19, CDK2AP1, CDK4, CDK7, CDKN1A, CDKN1C, CDKN2C, CDT1, CEBPE, CEL, CELF2, CELSR1, CENPN, CENPP, CENPV, CENPW, CEP72, CERS4, CES3, CFB, CFH, CFP, CGNL1, CHCHD4, CHD1, CHD7, CHGA, CHPF, CHPT1, CHRNB1, CHRNB4, CHST11, CHSY1, CHUK, CIITA, CILK1, CKS2, CLCA2, CLDN16, CLDN18, CLDN4, CLEC1A, CLEC2D, CLIC1, CLPTM1, CLTA, CLTC, CLVS2, CMPK1, CMTR1, CNOT2, CNOT6, CNOT9, CNTN4, CNTNAP2, COA3, COG6, COL13A1, COL1A2, COL27A1, COL4A5, COL4A6, COL5A1, COL6A2, COL8A1, COPZ2, CORO1A, CORO1C, CORO2B, COX6C, COXFA4L3, CPA3, CPEB2, CPEB4, CPLX1, CPPED1, CPSF6, CR1L, CRACD, CREBZF, CRLS1, CRYAB, CSF1, CSF2, CSH1, CSNK1E, CSNK2A2, CST3, CSTF1, CTNNA2, CTNNB1, CTNND1, CTSB, CTSF, CTSG, CTSK, CTTN, CUL1, CUL7, CXADR, CXCL10, CXCL11, CXCL12, CXCL2, CXCL9, CYB5D1, CYBA, CYC1, CYP24A1, CYP2E1, CYP3A43, CYP4A22, CYTH3, D2HGDH, DACT1, DAD1, DBF4, DBP, DCAF15, DCLK1, DCLRE1A, DCN, DCP2, DCPS, DCT, DDIT4, DDT, DDX31, DEFA1B, DENND2B, DEPDC7, DESI2, DGCR6, DGKB, DGKG, DHRS9, DIABLO, DKK4, DLG1, DLX5, DNAI1, DNAI2, DNAJA1, DNAJB11, DNAJB6, DNAJC12, DNMT1, DNPH1, DNTTIP2, DOCK2, DOCK8, DPP3, DPT, DPY19L1, DRG2, DSEL, DTL, DTX4, DUSP1, DUSP3, DUSP4, DUSP9, E2F2, E2F8, EBP, EDC4, EDN2, EEF1A1, EEF1E1, EEF2, EFHC1, EFHD2, EFNA3, EFS, EGF, EGR3, EHHADH, EI24, EIF2S2, EIF3C, EIF4B, EIF4G2, ELAPOR1, ELAVL2, ELF1, ELF3, ELF4, ELK3, ELOB, EMID1, EMP1, ENPP1, ENTREP3, EP300, EPB41L3, EPB41L4B, EPHA4, EPHB3, EPHX1, EPM2AIP1, EPPK1, EPS15, ERBB3, ERCC4, ERRFI1, ETFB, ETS1, ETV5, EVI5, EVPL, EXO1, EXOSC2, F11R, FABP2, FABP4, FABP5, FABP6, FAH, FAM120A, FAM13B, FAM149A, FAM162A, FAM3D, FAM47B, FANCC, FANCF, FANCI, FARSA, FAS, FAT4, FBXO28, FBXO45, FCER1A, FCF1, FCGR2A, FEN1, FES, FFAR2, FGF6, FGL2, FHL1, FILIP1L, FKBP5, FLOT2, FMO1, FMOD, FNBP1, FNTA, FOS, FOXC2, FOXF1, FOXM1, FOXO1, FOXO3, FPR2, FPR3, FRMD3, FRMD5, FRZB, FSD1L, FTL, FUBP3, FUCA1, FUS, FUT4, FXYD3, FZD3, FZD6, G3BP1, GAB1, GABARAP, GABARAPL1, GABRA2, GABRA6, GABRB3, GADD45B, GALC, GALNT1, GALR1, GATA4, GBE1, GBP1, GBP7, GCKR, GDF15, GDF6, GDPD2, GDPD5, GFI1, GFRA1, GINS2, GJA1, GK3, GLI1, GLIPR2, GLTP, GLUL, GLYAT, GMNN, GNA11, GNA13, GNAI3, GNAO1, GNAS, GNAZ, GNG10, GNG11, GNG12, GNGT2, GNPDA1, GOLT1B, GPATCH8, GPC4, GPD1, GPN2, GPR107, GPR158, GPR160, GPR37, GPR68, GPRC5A, GPRC6A, GPX4, GRB2, GREB1, GRK1, GSDMD, GSK3A, GSTA4, GTF2F1, GTF2F2, GTF2H5, GTSE1, GUCY1A1, H2AC14, H2AC17, H2AC18, H2AC20, H2AC4, H2AC6, H2AJ, H2AX, H2AZ1, H2AZ2, H2BC12, H3C10, H4C14, H4C3, H4C9, HAGH, HAUS2, HAUS3, HBEGF, HCLS1, HDAC1, HDGF, HDLBP, HEATR6, HELT, HERPUD1, HES1, HEXB, HIBADH, HIF1A, HIGD1A, HINT1, HIVEP3, HK2, HLA-A, HLA-DMA, HLA-DQA2, HLA-DQB1, HLA-DRA, HLA-DRB3, HLA-DRB4, HLA-E, HLCS, HLF, HMCES, HMGA1, HMGB2, HMGCR, HMGCS2, HMMR, HNMT, HNRNPA1, HNRNPA2B1, HNRNPC, HNRNPH3, HNRNPUL1, HOATZ, HOXA11, HOXA7, HOXB3, HOXC13, HOXC9, HP, HPF1, HPRT1, HR, HS2ST1, HS3ST3A1, HSD11B2, HSD17B10, HSD17B14, HSD17B8, HSD3B1, HSP90AA1, HSPA14, HSPE1, HTRA1, ICAM2, ICAM4, ICAM5, ID2, ID3, ID4, IDE, IER5, IFI27, IFI35, IFIH1, IFIT1, IFNA4, IFNAR1, IFNG, IFT140, IFTAP, IGBP1, IGF1R, IGF2R, IGFALS, IGFBP2, IGFBP4, IGSF3, IGSF5, IKBIP, IKBKB, IKBKG, IL13, IL17RB, IL1B, IL4R, IL5RA, IL6, IL7, IL7R, ILRUN, INHBA, INHBB, INO80B, INPP5B, INS, INTS7, IRAK1, IRF8, IRF9, IRS1, ISL1, ITGA2B, ITGA3, ITGA5, ITGAL, ITGB1, ITGB4, ITGB5, ITK, ITPR1, ITPR2, ITPR3, JAG2, JAK2, JAM3, JCAD, JPH3, JPT1, JUNB, JUP, KANSL1, KATNA1, KCNA3, KCNE5, KCNH1, KCNH6, KCNJ12, KCNJ3, KCNMB2, KCNN4, KCNQ1, KCNS1, KCTD11, KCTD7, KDELR3, KDM3A, KDR, KHDRBS2, KIAA0513, KIF14, KIF16B, KIF20A, KIF4A, KIR2DL5A, KLF2, KLF4, KLF5, KLF6, KLHL21, KLHL41, KLRD1, KMT2A, KNL1, KNTC1, KPNB1, KRAS, KRIT1, KRT81, KRT86, KYNU, LAMA2, LAMC2, LAMP1, LAP3, LARP7, LASP1, LATS2, LBR, LBX1, LCLAT1, LDLRAD4, LECT2, LENG8, LEPR, LGALS1, LGALS3, LHFPL6, LHX3, LIAS, LIG3, LIMK1, LIPT2, LMAN1, LMO4, LOXL4, LPA, LPCAT1, LRP10, LRP1B, LRP6, LRRC1, LRRC14, LRRC17, LRRC32, LRRK2, LRRN2, LRRTM4, LUC7L2, LYAR, LYL1, LYN, LYPLA2, LYSMD4, LYZL6, MACC1, MAGEA12, MAGEC1, MAGED1, MAGED2, MAGOH, MALL, MAN2A2, MAP1LC3C, MAP2K2, MAP2K3, MAP2K5, MAP2K6, MAP3K1, MAP3K14, MAP4K1, MAP7, MAP7D3, MAPK1, MAPK11, MAPK12, MAPK8, MAPK8IP2, MAPRE1, MARK2, MBD2, MBD6, MBNL2, MBNL3, MBOAT1, MBTPS1, MC4R, MCL1, MCM10, MCM3, MCM4, MCM5, MCM6, MCM7, MCOLN2, MCTP1, MCTS1, MDM2, MED11, MED13L, MEF2C, MELK, METAP2, METRN, MFN2, MFNG, MFSD2A, MFSD8, MGAT1, MGAT4B, MIA, MICB, MIGA1, MIMS2, MINDY3, MKI67, MKNK2, MKRN1, MLLT11, MLXIPL, MMP1, MMP19, MMP2, MMP28, MMP3, MMP8, MPG, MPHOSPH9, MPP2, MRE11, MRPL11, MRPL53, MRPS15, MRPS22, MSL2, MSR1, MSX1, MT-ND4, MT1H, MT2A, MTAP, MTARC1, MTCL2, MTDH, MTERF1, MTHFD1, MTMR4, MTOR, MTURN, MX2, MYBL2, MYC, MYCT1, MYF5, MYH9, MYL3, MYL7, MYL9, MYLK, MYO1D, MYO9B, N4BP1, N4BP2L1, NAA15, NAALADL1, NABP1, NAPG, NARS1, NAV1, NBL1, NCAPH, NCBP3, NCF1, NCLN, NCOA1, NCOA2, NCOR2, NDC80, NDN, NDRG4, NDUFA13, NDUFB3, NDUFB7, NDUFV3, NEDD8, NEK2, NEK6, NELFCD, NFATC2, NFATC4, NFKB1, NFKB2, NFYA, NFYC, NGRN, NHSL3, NID1, NKG7, NLRP2, NMRK1, NOCT, NOL8, NOP16, NOTO, NPY2R, NR1D1, NR1I2, NR2C1, NR4A1, NR4A3, NRAS, NRCAM, NREP, NRL, NSD2, NTAN1, NTAQ1, NTHL1, NTN1, NTRK3, NUDT4, NUMA1, NUP93, NXNL2, OAS1, OAT, OGFR, OIP5, ONECUT2, OPLAH, OPN3, OR2T34, OR6C74, OR6N1, OR9K2, ORC1, OSMR, OTUD4, P2RX1, P2RX5, PA2G4, PABIR1, PACS1, PAG1, PAICS, PAIP1, PAK1, PALLD, PAM, PARD3, PARD6A, PARD6G, PARM1, PATJ, PBLD, PCBD1, PCBP2, PCCA, PCDH17, PCDH7, PCK2, PCLAF, PCNX1, PCOLCE2, PCP4, PDAP1, PDE4A, PDE4DIP, PDE6B, PDGFRA, PDGFRB, PDIA3, PDK1, PDK4, PDLIM4, PDLIM5, PDPN, PDS5B, PDXK, PDZK1, PDZK1IP1, PER3, PERP, PFKFB3, PFKFB4, PGAP1, PGAP2, PGBDF, PGC, PGF, PGK1, PGM1, PHB1, PHF3, PHLDA2, PHPT1, PIDD1, PIK3CA, PIK3CB, PIK3CD, PIK3IP1, PIK3R1, PIK3R2, PIK3R3, PIK3R5, PIP, PIPOX, PIWIL4, PLA2G12A, PLA2G4A, PLAAT2, PLAT, PLAUR, PLCB3, PLD3, PLEKHA1, PLET1, PLIN3, PLOD2, PLP1, PLPP3, PLTP, PLXDC1, PLXNA3, PLXND1, PML, PMPCA, PNMA1, PNOC, POF1B, POLA1, POLE2, POLR1C, POLR2E, POLR2F, POLR2J, POLR2L, POLR3A, POLR3K, POMZP3, POU2F1, PPARA, PPARGC1B, PPIB, PPID, PPIL6, PPM1H, PPM1N, PPP1R7, PPP2CB, PPP2R1B, PPP2R3A, PPP3CB, PPP3R1, PPRC1, PRDX2, PRELID1, PREP, PRG4, PRICKLE1, PRIM1, PRKACA, PRKCB, PRKCE, PRKCSH, PRKG1, PRKX, PROM1, PRRC2B, PRRC2C, PRRX2, PRSS22, PRSS8, PRXL2A, PSAPL1, PSCA, PSG1, PSIP1, PSMA2, PSMA3, PSMA4, PSMA6, PSMB1, PSMB10, PSMB3, PSMB4, PSMB6, PSMB7, PSMB8, PSMB9, PSMC3, PSMD10, PSMD12, PSMD13, PSMD4, PSMD5, PSMD9, PSME1, PSME2, PSME4, PSMF1, PTAFR, PTAR1, PTEN, PTGIR, PTH2R, PTHLH, PTP4A3, PTPN1, PTPN11, PTPN13, PTPN14, PTPRF, PTPRM, PTTG1, PTX3, PUS10, PXN, PYCR1, PYY, QDPR, RAB11FIP1, RAB2A, RAB2B, RAB38, RAB4A, RAD23A, RAD23B, RAD52, RAF1, RAP2C, RARS1, RASA1, RASD2, RASEF, RASGRF1, RB1, RBBP5, RBBP6, RBKS, RBM12, RBM14, RBM25, RBM7, RBM8A, RBP7, RBPJ, RBX1, RDH10, RDX, RELA, RESF1, RFC2, RFC3, RGL3, RGN, RGR, RGS10, RGS13, RGS4, RHO, RHOQ, RIGI, RIPK4, RIT2, RND1, RND3, RNF128, RNF213, RNF24, RNF7, RNFT1, ROR2, RPE, RPL10A, RPL13, RPL13A, RPL17, RPL21, RPL22, RPL26, RPL28, RPL6, RPL7A, RPLP1, RPN1, RPS16, RPS18, RPS24, RPS27A, RPS27L, RPS6KA2, RPS6KA5, RPSA, RRAGA, RRAGD, RRBP1, RRM1, RRM2, RRN3, RSRP1, RSU1, RUNX1, RYK, S100A4, S100A8, S1PR3, SACK1D, SAMD9L, SAP30, SAPCD2, SAR1B, SARAF, SART3, SAT1, SBSPON, SCARB2, SCD, SCYL2, SDC2, SDR9C7, SECTM1, SEL1L, SELENOI, SELP, SEMA4C, SEPHS1, SERINC3, SERPINA1, SERPINB2, SERPINC1, SERPINE1, SERPINF2, SERPINI1, SF3B4, SFN, SFRP1, SFRP2, SFXN3, SGK1, SGO1, SGSM3, SH2B1, SH3GL3, SHC1, SHMT2, SHOX2, SIGLEC15, SIGLEC5, SIGMAR1, SKP2, SLAMF7, SLBP, SLC12A1, SLC15A3, SLC15A5, SLC16A5, SLC18A3, SLC1A1, SLC1A4, SLC1A5, SLC20A1, SLC24A4, SLC25A3, SLC25A38, SLC25A4, SLC25A6, SLC26A1, SLC27A1, SLC29A1, SLC29A4, SLC2A1, SLC2A10, SLC2A3, SLC30A7, SLC35D2, SLC35H1, SLC38A6, SLC39A14, SLC39A4, SLC43A1, SLC45A4, SLC4A3, SLC5A12, SLC5A3, SLC6A11, SLC6A8, SLC71A2, SLC7A1, SLIRP, SLIT1, SMAD9, SMARCA4, SMARCA5, SMC1A, SMG1, SMNDC1, SMOC1, SMOX, SNN, SNRPB, SNTB1, SNX1, SOCS2, SOCS3, SOD1, SOD2, SORD, SOS1, SOS2, SOX4, SPARC, SPON1, SPP1, SPRED2, SPTB, SREBF2, SRM, SRSF11, SRSF2, SRSF6, SRSF9, ST3GAL3, ST3GAL4, ST3GAL5, ST8SIA1, ST8SIA6, STAT3, STAT5A, STAT6, STK10, STMN1, STOX1, STRADB, STX11, STX16, STX1A, SUCLG1, SULF1, SUMF2, SUMO1, SUPT16H, SUPT6H, SYBU, SYN3, SYNJ2, SYPL1, SYT4, TAB2, TACSTD2, TAF10, TAF9, TAFA5, TAGLN, TAP2, TARBP1, TARS2, TAS2R8, TBC1D15, TBCB, TCEA3, TCF3, TCF7, TCF7L1, TCIM, TEFM, TEX12, TFDP1, TGFB1, TGFB3, TGFBR1, THEMIS2, TIE1, TIGIT, TIMP1, TIMP2, TIPARP, TIRAP, TJP2, TK1, TLE2, TLE3, TLE4, TLX1, TM4SF1, TM6SF1, TM7SF2, TM9SF3, TMBIM6, TMCC1, TMEM116, TMEM130, TMEM164, TMEM176B, TMEM255A, TMEM45B, TMEM67, TMEM87B, TMPRSS4, TMT1A, TMTC1, TNF, TNFRSF10A, TNFRSF12A, TNFSF10, TNFSF13, TNIK, TNNT1, TNPO1, TOB1, TOP2A, TP53, TPD52L1, TPM3, TPR, TRABD2A, TRAFD1, TRAIP, TRANK1, TRH, TRIM14, TRIM25, TRIO, TRIP13, TRIT1, TRPC1, TSC1, TSC2, TSC22D2, TSLIG3A, TSLP, TSPAN12, TSPAN3, TSPAN4, TSPAN8, TSPOAP1, TSSC4, TTC3, TTR, TUBA1A, TUBA3D, TUBA4A, TUBGCP5, TWF2, TWSG1, TXNRD1, TXNRD3, TYMS, TYROBP, U2AF2, UBA1, UBA52, UBAC1, UBAP2L, UBE2G2, UBE2J2, UBE2K, UBE3B, UBXN1, UGCG, UGT1A9, UGT2B10, UGT2B15, ULK1, UNG, UQCC2, UQCR11, UQCRQ, USF2, USP14, USP18, USP38, USP42, UTS2R, UVSSA, VAMP1, VAMP3, VARS2, VAT1, VAV2, VAV3, VCAM1, VCAN, VEGFA, VEGFB, VGF, VGLL1, VIL1, VKORC1, VLDLR, VNN1, VPREB3, VPS35, VPS37C, VPS8, VWF, WAPL, WDR48, WEE2, WIPI2, WNT10B, WNT8B, WSB1, WWC2, WWOX, XAF1, XIAP, XRCC1, XRCC6, YBX3, YES1, YPEL1, YWHAG, YWHAZ, ZBTB18, ZCCHC8, ZDHHC7, ZDHHC8, ZFP36L1, ZFP36L2, ZFP90, ZFPM1, ZGPAT, ZHX2, ZHX3, ZMAT1, ZMYM1, ZMYM2, ZMYM6, ZNF160, ZNF165, ZNF185, ZNF22, ZNF229, ZNF230, ZNF273, ZNF3, ZNF318, ZNF37A, ZNF546, ZNF554, ZNF599, ZNF84, ZNRF2, ZWINT

Column: ADVS-8-2101458-s013.xlsx-S_Table_8_3_GSE21032-Unnamed_55
Caption: Supporting Table 8.3  Click here for additional data file
Genes (1549): AASS, ABCB6, ABCC2, ABCC3, ABCD3, ABL2, ABR, ACAA2, ACADL, ACADVL, ACAT2, ACKR3, ACP5, ACTA1, ACTB, ACTC1, ACTN2, ACTR2, ADAM10, ADAMTSL5, ADAR, ADCY4, ADCY7, ADIPOR2, ADM, ADORA1, AEN, AGPS, AHCTF1, AHR, AKAP1, AKAP12, AKR1C3, ALCAM, ALDH2, ALDH7A1, ALG1, AMFR, ANGPT1, ANGPT4, ANGPTL8, ANKRD11, ANO1, ANP32A, ANTXR1, ANXA11, ANXA2, ANXA3, ANXA4, AP1M1, AP1S2, APAF1, APBA3, APEH, APOBEC2, APOBEC3C, APOBEC3F, APOC2, APOE, ARAP2, ARF3, ARFGEF1, ARG2, ARHGAP21, ARHGAP8, ARHGDIB, ARHGEF1, ARID5B, ARL4C, ARLN, ARPC1B, ARTN, ASCL2, ASH1L, ASNS, ASPG, ASPM, ASS1, ATF3, ATM, ATP1B3, ATP2B1, ATP5F1D, ATP5PD, ATP5PF, ATP6V0A2, ATP6V1C2, ATP6V1D, ATP7A, ATP9B, ATXN10, ATXN2L, ATXN7L1, B3GALNT1, B4GALT1, BAAT, BAD, BAIAP2, BAIAP2L1, BANP, BARD1, BCAS2, BCL10, BCL11A, BCL2, BCL2L1, BCL7A, BDKRB1, BDNF, BET1, BHMT2, BIRC3, BLNK, BMAL1, BMI1, BMP1, BMP15, BMPR1B, BNIP3L, BOD1L1, BRF2, BRIP1, BRSK2, BTG1, BTG2, BTG3, BTK, BUB1B, BZW1, C10orf88, C11orf68, C12orf57, C16orf89, C1orf21, C3, C4BPA, C6orf89, C7, CA2, CA3, CAD, CALM1, CALM3, CALML3, CAMK2A, CAMK2D, CANT1, CAPG, CARD9, CASK, CASP1, CASP3, CASP7, CAV2, CCDC6, CCDC85A, CCDC88C, CCHCR1, CCL17, CCL2, CCL23, CCN4, CCNA2, CCND1, CCNF, CCNL1, CCP110, CCR1, CCR2, CCT5, CCT8, CD164, CD2, CD24, CD27, CD28, CD3G, CD40LG, CD55, CD83, CDC34, CDC42BPG, CDC42EP4, CDC50B, CDC6, CDH1, CDIP1, CDK1, CDK16, CDK4, CDK5R1, CDK5RAP2, CDKN1A, CDKN1B, CDKN2A, CDX2, CDY1, CDYL, CEACAM1, CEBPA, CEBPD, CEL, CELF2, CELSR2, CENPC, CENPF, CENPN, CENPO, CENPU, CEP295, CERS6, CETN3, CFAP263, CFB, CFHR1, CFLAR, CFP, CGREF1, CHDH, CHID1, CHN1, CHPT1, CHRDL2, CHST2, CHST5, CHST7, CHST9, CIB2, CIRBP, CITED2, CKMT1B, CLASP1, CLASRP, CLCF1, CLCNKA, CLDN23, CLDN3, CLDN6, CLEC2B, CLEC2L, CLIC5, CLP1, CMTM6, CNOT2, CNOT7, CNOT8, CNPY3, CNTFR, CNTNAP1, COL11A1, COL1A1, COL1A2, COL3A1, COL4A1, COL6A3, COP1, COPB1, COPS2, CORO1A, COX6B1, CP, CPD, CPEB3, CPLX1, CPNE8, CRAT, CREBL2, CRMP1, CRYAB, CS, CSF1R, CSF2RA, CSMD3, CSNK1E, CSNK1G2, CSNK2A2, CSRNP2, CSRP1, CST6, CST7, CSTA, CSTB, CTBP2, CTDSP2, CTF1, CTH, CTNNA1, CTNND1, CTSC, CTSL, CTTN, CUL1, CX3CL1, CX3CR1, CXCL6, CYB561, CYB5R3, CYP1B1, CYP26A1, CYP2B6, CYP2J2, CYP39A1, CYP3A5, CYP4F12, CYP4F2, CYP4F22, CYP4F3, CYP7B1, CYREN, CYTH2, DAXX, DBN1, DCAF7, DCC, DCN, DCTD, DDAH1, DDAH2, DDIT3, DDIT4, DDX3X, DEDD, DEFB4B, DENND1B, DGKA, DGKG, DHRS1, DHRS4, DHTKD1, DIMT1, DKK3, DLG3, DLL3, DLX1, DMRT1, DMTN, DNAAF10, DNAI4, DNAJB4, DNAJB5, DNAJB9, DNAJC2, DNM2, DNMBP, DNMT1, DOCK2, DOCK3, DPH5, DPP4, DTL, DUS1L, DUS3L, DUSP10, DUSP16, DUSP2, DUSP5, DUSP6, DUSP7, DUT, DYNLT1, DYNLT5, DYRK4, DYSF, E2F3, E2F8, E4F1, EBNA1BP2, ECI2, EDN1, EEF1G, EEIG1, EEIG2, EFCAB10, EFEMP2, EFHD1, EFNB3, EFS, EGF, EGFR, EGLN1, EGR3, EIF2B5, EIF4E2, EIF4EBP1, ELAVL2, ELAVL3, ELF3, ELFN2, ELK3, EME1, EML4, EMSY, ENG, ENO3, ENPP2, EPAS1, EPB41, EPB41L3, EPO, EPS8L2, ERBB2, ERBB3, ERCC1, ERCC6L2, EREG, ERH, ERMN, ETFA, ETFB, ETFDH, ETS1, ETS2, ETV4, EVX1, EXO1, EXOSC9, EYA2, EZR, FABP1, FAM107B, FAM13B, FAM20C, FAM221A, FAM50B, FBXO2, FBXO8, FBXW11, FDPS, FDXR, FERMT1, FFAR1, FGB, FGD2, FGF4, FGF6, FGFR1, FGFR1OP2, FGFR4, FGG, FIBP, FIGNL1, FKBP2, FKBP5, FLT1, FMNL1, FMO2, FMOD, FN1, FOSL1, FOXO1, FOXP2, FRY, FRYL, FSCN1, FST, FTCD, FXYD7, FYB1, FZD7, G3BP1, GABPA, GABRA2, GABRA3, GABRG2, GABRP, GADD45A, GALC, GALE, GALNT1, GALNT10, GALNT2, GAPDH, GAS2, GAS7, GATAD2B, GATM, GBP1, GBP4, GCG, GCLC, GCLM, GCSH, GDA, GDF15, GDI2, GDNF, GEM, GET4, GFOD1, GFPT2, GGH, GHSR, GID4, GIMAP4, GINS1, GIPC2, GJA3, GJB1, GJB5, GLCCI1, GLIPR1, GLO1, GLRX, GLUL, GNA15, GNAI1, GNAI2, GNAS, GNB4, GNB5, GNG12, GNG13, GNPDA1, GNS, GOLGA1, GOLGA4, GPBAR1, GPHN, GPLD1, GPNMB, GPR4, GPX4, GPX7, GREM1, GRIA2, GRM2, GRN, GRPEL2, GSAP, GSE1, GSN, GSTM2, GSTM4, GSTO1, GTF2F2, GTF3A, GTF3C1, GTF3C2, GUCY1A1, GZMK, H1-0, H1-6, H1-7, H2AC14, H2AC18, H2AC20, H2AC6, H2AC8, H2AX, H2AZ1, H2BC12, H2BC12L, H2BC21, H2BC5, H3C2, H4C13, H4C3, H4C4, HADH, HBB, HBP1, HCK, HDAC2, HDAC3, HDGFL1, HELB, HEMGN, HERPUD1, HIC1, HJURP, HK2, HLA-DMB, HLA-DQB1, HLA-DRA, HLA-DRB1, HLF, HLX, HMGA1, HMGCR, HMGCS1, HMGCS2, HMGN3, HMMR, HMOX1, HNRNPA2B1, HNRNPAB, HNRNPC, HNRNPH1, HNRNPL, HNRNPM, HNRNPUL1, HOPX, HOXA10, HOXB5, HPX, HRAS, HS3ST3B1, HSD11B2, HSP90AB1, HSPA6, HSPA8, HSPD1, HSPH1, HTATSF1, ICA1, ICAM1, ICAM3, ID1, IDH1, IDI1, IER2, IER3, IFI27, IFI35, IFIT1, IFIT2, IFNA2, IFNA4, IFNA8, IFT122, IFT25, IFT57, IFT80, IGF1, IGF2BP3, IGFALS, IGFBP1, IGFBP5, IGFBP7, IGHMBP2, IGSF6, IKBKB, IKBKG, IL10RA, IL12RB1, IL12RB2, IL13RA2, IL15RA, IL17D, IL18, IL18BP, IL1R2, IL2RG, IL3RA, IL5, IL6R, IL6ST, ILK, IMPA2, IMPDH1, ING2, ING5, INHBA, INHBB, INHBE, INO80C, INSIG1, IQGAP3, IQSEC3, IRAG2, IRF1, IRF2BP2, IRF9, IRS1, IRS2, ISCU, ITGA1, ITGA10, ITGA5, ITGA6, ITGAM, ITGB2, ITGB3, ITGB5, ITGB6, ITGB8, ITK, ITPR1, ITPR2, IVD, JAK2, JAK3, JMJD1C, JMJD6, JPT1, JUNB, JUP, KAT2B, KAT6A, KBTBD2, KCNE2, KCNH2, KCNJ15, KCNJ2, KCNK1, KCNK10, KCNN4, KCNQ5, KDM4A, KDM6B, KIAA0930, KIF11, KIF20A, KIF21B, KIF23, KIF2C, KIF3B, KIFC3, KISS1, KLC1, KLF10, KLF15, KLF4, KLF5, KLF6, KLF9, KLHL7, KLRC3, KLRD1, KLRF1, KMT5A, KNG1, KNSTRN, KRAS, KRT10, KRT20, KRT23, KRT4, KRT81, KYNU, L1CAM, LAD1, LAMB2, LAMB3, LAMC1, LARP4, LAS1L, LCK, LCLAT1, LCN2, LCP1, LCP2, LCT, LDHB, LENG8, LEPROTL1, LETM1, LGALS1, LGALS3, LGALS9, LIF, LIG1, LIMK1, LINS1, LIPG, LMNA, LMNB1, LMO4, LONRF2, LPAR3, LPCAT2, LRCH1, LRFN4, LRRN1, LRRTM4, LSM5, LYPD5, LYPLA1, MACF1, MAD1L1, MAD2L1, MAFF, MAN1A1, MAP1LC3B, MAP2, MAP2K2, MAP2K3, MAP2K4, MAP2K7, MAP3K1, MAP3K6, MAP3K7, MAP4, MAP4K5, MAPK1, MAPK11, MAPK14, MAPK9, MAPKAP1, MAPKAPK3, MAPRE3, MARCKS, MARK3, MATK, MATR3, MB, MB21D2, MBD3, MBNL2, MBOAT7, MCCC2, MCL1, MCM2, MCM4, MCM6, MCM7, MEAK7, MECOM, MED13L, MED17, MEI1, MELK, MERTK, MFGE8, MGAT1, MGST2, MGST3, MIA2, MICB, MKI67, MKLN1, MKNK2, MKRN1, MLF1, MLXIP, MMD, MMP10, MMP2, MMP8, MOB2, MOV10, MOXD1, MPHOSPH8, MPPED2, MRGBP, MRPL11, MRPS5, MS4A6A, MSC, MSH2, MSH3, MSI1, MSI2, MSMO1, MSRB2, MSX2, MT-CO2, MT-ND4L, MT1E, MT1G, MT1HL1, MT1X, MTHFD2L, MX1, MXI1, MYBL2, MYC, MYD88, MYH3, MYH9, MYL11, MYLIP, MYO16, MYO5A, MYOM1, NAA30, NAP1L2, NAP1L4, NBEAL2, NBN, NCAPG, NCAPH, NCK2, NCKAP1L, NCOA3, NDC1, NDRG1, NDUFA6, NDUFB4, NDUFB6, NDUFB8, NEBL, NEDD4L, NEFM, NEK7, NENF, NFATC1, NFATC3, NFATC4, NFIL3, NFIX, NFKBIA, NFU1, NHERF1, NID1, NIPAL3, NKAIN1, NME2, NMT1, NNT, NOG, NOP14, NOP53, NOS3, NPC2, NPEPPS, NPM1, NPNT, NPTX2, NQO1, NR0B1, NR1D1, NR1H2, NR2F6, NR4A1, NR4A2, NR4A3, NRAS, NRXN3, NSUN4, NT5C3B, NT5E, NTM, NTPCR, NTRK1, NTRK2, NTSR2, NUDT11, NUDT2, NUDT21, NUP133, NUP188, NUP205, NUP54, NUP58, NUPR1, NUSAP1, NXPH2, OAS1, OAS2, OAT, OCLN, OGG1, OIP5, OLR1, OPHN1, OPTN, OR7C1, OR9A4, OSBPL10, OSBPL1A, OSBPL9, OSGIN2, OSTC, OSTF1, OTP, PAG1, PAICS, PAK1, PARD6B, PAX6, PBX3, PCDH9, PCDHB6, PCIF1, PCK1, PCNA, PDE3B, PDE4D, PDGFB, PDGFC, PDHA2, PDK1, PDLIM5, PDPK1, PDPN, PDS5B, PDXK, PEA15, PECAM1, PEG3, PELI1, PEX11A, PFAS, PFDN2, PFKL, PGK1, PGM2, PGR, PGS1, PHF10, PHF20, PHF3, PHGDH, PHKA1, PHLDA1, PIDD1, PIEZO1, PIGQ, PIGZ, PIK3C2B, PIK3CA, PIK3CB, PIK3CD, PIK3CG, PIK3R1, PIKFYVE, PITPNA, PITRM1, PJA1, PKDCC, PKP2, PLA2G1B, PLA2G4A, PLAGL1, PLBD1, PLCB1, PLCB4, PLCG1, PLCXD1, PLCXD2, PLEC, PLEKHF1, PLEKHO1, PLIN2, PLIN3, PLOD1, PLSCR1, PLXNA1, PML, PNPLA2, POLA2, POLB, POLD1, POLE, POLR2F, POLR2G, POLR2K, POU5F1, PPFIBP2, PPL, PPP1CC, PPP1R3F, PPP2R5D, PPRC1, PRAC1, PRDM13, PRDM9, PRDX1, PRELID3B, PREX1, PRF1, PRIM1, PRKAA1, PRKACB, PRKACG, PRKAR1A, PRKAR2A, PRKCA, PRKCD, PRKCQ, PRKD1, PRKG2, PRKRA, PRLR, PRPF38A, PRPS1, PRR11, PRRT3, PRSS12, PSMA1, PSMA7, PSMA8, PSMB10, PSMB2, PSMB5, PSMB6, PSMB7, PSMB8, PSMC1, PSMC4, PSMD10, PSMD11, PSMD13, PSMD5, PSMD6, PSMD7, PSME1, PSME2, PSME4, PSMG1, PSTPIP1, PTCH2, PTEN, PTGDS, PTH1R, PTK2, PTK2B, PTP4A2, PTPA, PTPN1, PTPRA, PTPRH, PTPRK, PTTG1, PURA, PVR, PYDC1, PYGB, PYGM, QSOX1, RAB2A, RAB3B, RAB5C, RAD51, RAD52, RAD9A, RAE1, RAI2, RALA, RALB, RALGPS1, RAP1A, RAPGEF1, RAPGEF3, RAPGEF6, RASD1, RASSF4, RB1, RBBP4, RBBP8, RBM3, RBMX, RBPJL, RBPMS, RCBTB2, RCC1, RCC2, RCN2, RDX, REC8, RELA, REXO2, RFC1, RFC2, RFC4, RFTN2, RFWD3, RGL2, RGS4, RGS9BP, RHD, RHOA, RHOG, RHOH, RHOT2, RIF1, RIOX1, RIPK2, RIPOR2, RIT1, RMDN1, RND1, RNF187, RNF19B, RNF213, RNF5, RNF7, RNH1, ROR1, RORC, RPA1, RPH3A, RPL15, RPL18, RPL23, RPL23A, RPL27, RPL27A, RPL3, RPL31, RPL8, RPP30, RPRM, RPS13, RPS14, RPS23, RPS24, RPS25, RPS27A, RPS3A, RPS6KA3, RRAGA, RRBP1, RRM2, RSPRY1, RTN1, RWDD1, RWDD3, RXYLT1, S100A10, S100A11, S100A16, S1PR3, SAA4, SAE1, SALL4, SAMD1, SAP18, SAT1, SATB1, SBDS, SBSPON, SCN4A, SCNN1A, SCP2, SDC1, SDC3, SDCCAG8, SDF2, SDHAF1, SEC61A1, SEC61A2, SEL1L3, SELENBP1, SELENOP, SELL, SELPLG, SEMA3B, SEMA3F, SERBP1, SERPINB8, SERPIND1, SERPINI1, SERTAD4, SESN1, SETBP1, SF1, SFN, SFPQ, SFT2D1, SFXN3, SFXN4, SFXN5, SGPL1, SH3GL2, SH3TC2, SHANK2, SIAH2, SIK1, SKIC8, SKIL, SKP1, SLAMF8, SLC12A4, SLC12A6, SLC16A1, SLC16A7, SLC1A2, SLC24A3, SLC25A13, SLC25A40, SLC25A5, SLC26A9, SLC2A2, SLC2A3, SLC2A4, SLC35A2, SLC35B2, SLC35E4, SLC38A2, SLC39A1, SLC39A13, SLC3A1, SLC41A3, SLC44A1, SLC48A1, SLC5A1, SLC5A6, SLC66A3, SLC67A2, SLC6A12, SLC6A15, SLC75A1, SLC7A5, SLC7A7, SLCO3A1, SLFN13, SLIT2, SLK, SMAD3, SMARCA5, SMARCE1, SMG1, SMOX, SMPD4, SNRK, SNRPB2, SNTB2, SNX6, SNX8, SNX9, SOCS5, SOD2, SP1, SP5, SPAST, SPATC1, SPC24, SPG11, SPHK2, SPOP, SPPL2B, SPRR3, SPRY2, SPTBN1, SPTLC1, SQSTM1, SRC, SRD5A3, SREBF1, SRGAP2, SRM, SRP9, SRSF1, SRSF11, SRSF7, SSB, SSX3, ST3GAL6, ST8SIA4, STAB1, STAG3, STARD4, STAT3, STAT6, STC2, STEAP1B, STIP1, STK39, STS, STX4, STXBP1, STXBP5, SUCLA2, SUFU, SULT2B1, SULT4A1, SUOX, SUPT6H, SUSD6, SVIL, TAF11, TAMM41, TANC2, TAPBP, TAS2R46, TATDN2, TBC1D31, TBC1D7, TBC1D8, TBL1XR1, TBX5, TC2N, TCF7, TCIM, TCOF1, TDRD7, TEAD1, TEK, TEKT2, TEP1, TERF1, TERF2IP, TERT, TES, TEX10, TEX36, TFAM, TFEC, TGFB2, TGFBR1, TGFBR2, TGM1, TGM2, THBS1, TIMCC, TIMM23, TIMM9, TIMP3, TJP2, TLE2, TLE3, TLL1, TLR1, TM4SF18, TM7SF3, TMBIM4, TMED3, TMEM156, TMEM219, TMEM223, TMEM50B, TMPRSS2, TNC, TNF, TNFAIP2, TNFAIP3, TNFAIP8, TNFRSF10B, TNFRSF21, TNFRSF6B, TNFSF4, TNFSF9, TNIP1, TNK2, TNS1, TOMM20, TOPBP1, TOR1A, TOX2, TP53, TP53INP1, TPM1, TPR, TPT1, TPTE2, TRAF1, TRAF2, TRAF3, TRAF7, TRAM2, TRIM14, TRIM33, TRIM36, TRMT11, TRPA1, TRPM2, TRRAP, TSC1, TSC22D1, TSC22D2, TSHZ3, TSPAN13, TSPO, TTC3, TTC39A, TTR, TUBA1A, TUBA1B, TUBB1, TUBD1, TUBG1, TUBGCP5, TXNDC11, TXNIP, TXNRD1, TXNRD3, TYK2, TYMS, UBA52, UBA6, UBA7, UBE2C, UBE2D3, UBE2S, UBE2V2, UBFD1, UBL4A, UBTD2, UCK2, UGT1A4, UGT2B7, UNC13B, UNCX, UPB1, UPK2, UPK3A, UQCR10, UQCRB, UQCRHL, URB2, UROC1, USF2, USP1, USP12, USP54, USP7, UXT, VAMP4, VAMP8, VAPB, VAV1, VAV3, VCAM1, VCAN, VEGFA, VEGFC, VIM, VNN1, VSIG10, VWA5A, WASL, WBP1L, WDR5, WDR62, WFS1, WNK1, WNT1, WNT2, WT1, WTAP, XAF1, XAGE1B, XPO1, XRCC5, YEATS2, YES1, YIPF6, YPEL3, YPEL5, YWHAB, ZBTB16, ZDHHC11, ZDHHC14, ZDHHC3, ZDHHC9, ZFP36, ZFP90, ZFYVE16, ZG16, ZIC1, ZKSCAN1, ZNF14, ZNF22, ZNF331, ZNF473, ZNF558, ZNF582, ZNF605, ZNF616, ZNF668, ZNF740, ZNF823, ZNF830, ZNRD2, ZSCAN16, ZSCAN18, ZSCAN5A
